Paper: PMC6486412
Gene lists read by software from the paper's tables and supplementary files (Rummagene). Names were converted to human gene symbols, whatever the organism studied; row order is not kept.

Column: v1.xml-Table_1-Pathway
Genes (34): FH, ACO1, GAPDH, ATP5F1E, UQCRB, ENO2, TPI1, TALDO1, GFPT2, UQCRC2, NDUFS8, SDHA, MDH2, COX6B1, CS, DHTKD1, SDHB, COX7B, ATP5F1B, COX5A, NDUFB1, TKT, H6PD, UQCRQ, GFPT1, SUCLG1, NDUFA1, RPIA, OGA, PGM3, IDH3A, SDHC, ATP5PO, G6PD
